Paper: PMC12298560
Gene lists read by software from the paper's tables and supplementary files (Rummagene). Names were converted to human gene symbols, whatever the organism studied; row order is not kept.

Column: medicina-61-01273.nxml-Table_1-Gene
Genes (5): GRIN2B, POGZ, NCOR1, CHD2, ADNP

Column: medicina-61-01273.nxml-Table_2-Gene
Genes (5): ARID1B, CUL3, WAC, RELN, SCN9A

Column: medicina-61-01273.nxml-Table_3-Gene
Genes (9): WAC, RELN, ARID1B, CHD2, POGZ, SCN9A, ADNP, CUL3, GRIN2B
